Paper: PMC8217778
Gene lists read by software from the paper's tables and supplementary files (Rummagene). Names were converted to human gene symbols, whatever the organism studied; row order is not kept.

Column: 40171_2021_Article_273.nxml--Case
Caption: We detail in the table the characteristics of our study sample (Table **1**)  Sample characteristicsC1C2C3C4C5C6C7C8C9C10C11C12C13C14C15C16
Genes (10): C12orf57, C2, C3, C4A, C5, C6, C7, C9, PLAC8, SUPT20H
